Paper: PMC7486118
Gene lists read by software from the paper's tables and supplementary files (Rummagene). Names were converted to human gene symbols, whatever the organism studied; row order is not kept.

Column: elife-54572-fig6-data1.xlsx-Sheet1-Human_Gene_Symbol
Caption: protein classes, and 19 human orthologs (11%) belong to transcription factors (Figure 6D and **Figure 6—source data 1**)  PANTHER protein classes of human orthologs tagged in GBT-confirmed lines
Genes (78): PHACTR4 NAPA PLPP2 ZIC2 MCM9 COL7A1 GAR1 CSNK1D RYR1 ZFPL1 MGAT5 DDB2 MAPK8IP1 RYR2 NFATC3 ADARB2 SYT5 DDB1 DLG1 PNPLA7 FOXL2 PTPRG NPR2 TNNT2 CSGALNACT1 ABCF1 PTPRM IL10RB STAT1 ENOX1 FGF13 BCL11B ZFPM2 MAP7D1 GABBR1 CACNA1H GPM6B GBE1 B2M VAPA PBX1 WTIP MARK4 BHLHE41 CCT8 MBOAT7 ATP1B2 MEGF6 OCA2 SNCG TAF6L DHX37 GPM6A CDIP1 TGFBR1 NRG2 ADGRL2 MAT2A PPP1R13B DIDO1 PARG XPO7 ITGB1 TBX15 EEF1A1 ARHGEF25 RXRA ZNF579 CASZ1 BARHL2 ADA POLE4 ZBTB16 ERC1 WASF3 CAPN12 PTPRF SKP1

Column: elife-54572-supp4.xlsx-Sheet1-Human_Ortholog_Gene_Symbol
Caption: group of nuclear localized human orthologs of these 177 GBT-confirmed loci (Figure 6E and **Supplementary file 4**)  Subcellular localization of human orthologs tagged in GBT-confirmed lines.Subcellular localizations of 177 human orthologs tagged in GBT-confirmed lines were listed using experimental data from Human Protein Atlas (www.proteinatlas.org) (Uhlén et al., 2015) and knowledge base data from the UniProt knowledge base (UniProtKB, https://www.uniprot.org/, UniProt Consortium, 2018). *: UniProt annotation data, †: GO – Cellular Component, ‡: sequence of single 5’ or 3’ RACE product matched to two separate transcripts
Genes (177): CSMD2 MGAT5 DDB1 LRCH4 ZNF414 SH3GLB2 ADGRL2 CSGALNACT1 BCL11B FGF13 RYR2 LMTK1 UNKL MBOAT7 EDAR DIDO1 DIP2C CD99L2 TNNT2 PPP3CA SYT5 NFATC3 HOXA4 HMCN1 ZFPM2 JAM3 MAP2K6 PLPP2 MAT2A STAT1 NEO1 CSRNP1 FLNA NRG2 GPM6B INSR CYTH3 ANO5 MAP7D1 PTPRM FOXL2 GLCCI1 MEGF6 GRIP1 VAPA PPP1R13B AHNAK LRP2 FRAS1 TNK2 GPM6A SKP1 GLI2 COL7A1 UNC79 POLR1H CADM4 SH3KBP1 MCM9 ARHGEF25 RADX PNPLA7 ENOX1 NUSAP1 CAPN12 CD302 DIAPH1 KCNK10 RERE CDH11 XPO7 KDR GSTO2 MAPK8IP1 TGFBR1 WASF3 FIP1L1 LRMDA CNTN3 EEF1A1 GAR1 MCU CCT8 KAT2A KIRREL3 KIRREL2 NAPA OGDH EPN2 RREB1 ADARB2 SNCG RYR1 TTC23 MOSMO ITGB1 PTPRF DHX37 NRP2 TENM3 CASQ1 GBE1 MAGI2 TIMM50 WTIP PBX1 DELE1 CNTNAP5 INO80C CDC50A COL23A1 DLG1 TRDN MR1 SRPX CACNA1C CSNK1D TOB1 NRXN2 ABCF1 EPHA4 ZFPL1 KIT CDIP1 FABP2 DPH1 ARRDC1 FKBP10 ZNF579 NPR2 SMG9 ATP1B2 POLE4 ACTN2 GPC1 MACROD2 ZMIZ2 D2HGDH IGSF5 PTPRG SORBS2 PARG MRPS18B ELAPOR1 GABBR1 IL10RB RXRA MARK4 TBX15 ADA PARD3B CACNA1H OCA2 NCAM2 LRPPRC EMID1 PHACTR4 B2M BARHL2 ERC1 COL4A4 ZIC2 TEX261 ZBTB16 DDB2 EYA4 FAM117A MARCKSL1 BHLHE41 NRDE2 DNAJB6 MYOM3 SELENOS SCAF11 PDGFRA CASZ1 TAF6L

Column: elife-54572-supp3.xlsx-Zebrafish_disease_model_190331-Human_Ortholog_Symbol
Caption: genes listed in Figure 5A, all 64 genes with disease-associated human orthologs listed in **Supplementary file 3**  Publicly available human disease models.Established models of 32 human genetic disorders associated with 24 human orthologs of the GBT-tagged genes are generated by alternative genetic approaches in zebrafish and mice. This table listed the GBT ID of the tagged genes, both zebrafish tagged genes and their human orthologs, disease association of the human orthologs, disease ontology ID, number of models in zebrafish and mice listed in ZFIN (http://zfin.org/)(Ruzicka et al., 2019) and MGI (http://www.informatics.jax.org)(Bult et al., 2019) databases and references
Genes (57): CACNA1H TNNT2 ZBTB16 TBX15 TGFBR1 COL4A4 OGDH LRP2 SMG9 RYR1 ZIC2 BCL11B GBE1 JAM3 ZFPM2 NPR2 EDAR TENM3 BHLHE41 FOXL2 DNAJB6 HMCN1 ACTN2 RYR2 PTPRF MBOAT7 GLI2 MAPK8IP1 STAT1 GLCCI1 DDB2 PBX1 LRMDA DPH1 ANO5 LRPPRC INSR KDR MAGI2 CDH11 TIMM50 GRIP1 CSNK1D CASQ1 RERE FRAS1 MCM9 ADA CACNA1C OCA2 FLNA D2HGDH KIT PDGFRA EYA4 FKBP10 COL7A1

Column: elife-54572-supp3.xlsx-mouse_disease_model_191028-Human_Gene_Symbol
Genes (63): MAPK8IP1 KDR MBOAT7 FLNA FOXL2 MAGI2 DNAJB6 RERE CSNK1D DIAPH1 CACNA1H JAM3 EEF1A1 RYR1 DPH1 FRAS1 CACNA1C GRIP1 TGFBR1 OCA2 LRPPRC PPP3CA FKBP10 PTPRF EDAR GBE1 EYA4 LRP2 BCL11B COL4A4 ZIC2 SMG9 ANO5 IL10RB TNNT2 ZFPM2 PDGFRA CDH11 HMCN1 SH3KBP1 ZBTB16 RYR2 B2M PBX1 TIMM50 ACTN2 KIT NPR2 LRMDA INSR MCM9 STAT1 DDB2 ADA OGDH GLI2 GLCCI1 D2HGDH CASQ1 TRDN COL7A1 BHLHE41 TENM3

Column: elife-54572-supp3.xlsx-Supplemental_file_3-Human_Gene_Symbol
Genes (64): OGDH LRP2 DIAPH1 FLNA GRIP1 CACNA1H DDB2 RYR1 STAT1 TBX15 CDH11 OCA2 TNNT2 TENM3 COL7A1 CACNA1C PTPRF SMG9 KIT FKBP10 FOXL2 CASQ1 INSR MCM9 D2HGDH ADA RYR2 LRPPRC PBX1 PDGFRA GLCCI1 DNAJB6 JAM3 SH3KBP1 ZFPM2 EEF1A1 B2M TRDN EYA4 MAPK8IP1 NPR2 IL10RB HMCN1 CSNK1D RERE EDAR TGFBR1 KDR COL4A4 TIMM50 PPP3CA BHLHE41 LRMDA DPH1 ZIC2 ANO5 ZBTB16 MBOAT7 BCL11B ACTN2 GLI2 FRAS1 MAGI2 GBE1

Column: elife-54572-supp1.xlsx-Supplementary_file_1-Human_Ortholog_Gene_Symbol
Caption: manuscript and were selected for confirmation based upon their expression pattern and/or homozygous phenotype (**Supplementary file 1**)  Genes disrupted in GBT-confirmed lines.Table lists the tagged genes (or unannotated coding sequence) of GBT-confirmed lines, genomic location and orientation of integrated loci, novel expression at 2 and 4 dpf, their human orthologs, and disease associations of their human orthologs. Blue text: published GBT-confirmed line, Red text: Integration locus in unannotated coding sequence, *: RNA sequencing reads mapping on the unannotated loci in at least one public dataset, †; zebrafish paralogs of GBT-tagged genes with one human ortholog, ‡: sequence of single 5’ or 3’ RACE product matched to two separate transcripts, *: integration locus mapped to GRCz11, γ: line previously published as GBT0136, d: denotes replicate genes with distinct integration events
Genes (174): PLPP2 GRIP1 EDAR JAM3 INO80C FIP1L1 MACROD2 ZNF579 ZIC2 TTC23 ADGRL2 PPP3CA DDB2 NRDE2 MAT2A PARD3B MARK4 SNCG NRP2 LRPPRC GPM6B MEGF6 CD302 MGAT5 D2HGDH CAPN12 NRG2 ZNF414 ELAPOR1 UNKL DDB1 DNAJB6 STAT1 CSMD2 ENOX1 NPR2 CADM4 MAGI2 EPN2 FGF13 GLCCI1 EPHA4 ACTN2 PHACTR4 CSGALNACT1 TOB1 LRMDA NRXN2 ADARB2 EEF1A1 POLR1H ATP1B2 ZFPM2 EYA4 NEO1 FKBP10 MAPK8IP1 FLNA TNNT2 SCAF11 MCU LRCH4 MR1 COL23A1 PBX1 COL7A1 FAM117A DPH1 GLI2 SH3KBP1 TGFBR1 FOXL2 ZMIZ2 KIRREL3 WTIP GAR1 DIP2C ERC1 SYT5 CACNA1C CSRNP1 TNK2 TBX15 NFATC3 CSNK1D GSTO2 KIT ANO5 KAT2A FABP2 CNTNAP5 CASQ1 CD99L2 GABBR1 MARCKSL1 SELENOS MAP2K6 NAPA RYR1 MYOM3 BARHL2 KCNK10 CDC50A RYR2 ARHGEF25 EMID1 MBOAT7 SORBS2 PNPLA7 LMTK1 RXRA PTPRF CYTH3 COL4A4 ABCF1 UNC79 RERE TAF6L INSR DIAPH1 RREB1 SMG9 FRAS1 GPM6A VAPA TIMM50 OGDH PPP1R13B CDIP1 POLE4 WASF3 PDGFRA AHNAK DELE1 LRP2 GPC1 DHX37 ITGB1 BCL11B DIDO1 ZBTB16 TENM3 CDH11 TRDN ZFPL1 PTPRG CASZ1 ARRDC1 SH3GLB2 OCA2 B2M KIRREL2 IGSF5 NCAM2 PTPRM PARG CACNA1H GBE1 SRPX MOSMO NUSAP1 TEX261 MCM9 XPO7 IL10RB MRPS18B RADX BHLHE41 ADA CNTN3 KDR CCT8 DLG1 SKP1
